Source: Rummagene, which extracts columns of genes from supplementary tables. Genes are given as human symbols even where the study used another organism, and not in the table's order.

Genes (5): NR3C1, ADRB2, BDNF, OXTR, FKBP5
Column: v1.xml-Table_3-Gene

Paper: PMC11269022
